Paper: PMC9654848
Source: Rummagene, which extracts columns of genes from supplementary tables. Genes are given as human symbols even where the study used another organism, and not in the table's order.

Column: nutrients-14-04458.nxml--Nearby_Gene
Caption: and multiple SNPs are located near the DMGDH, CBS and betaine-homocysteine S-methyltransferase (BHMT) genes (**Table 1**)  The instrumental variables used to genetically predict the selenium levelsSEARSBDMGDHBHMT2BHMTHOMER1CBS
Genes (6): BHMT2, ARSB, CBS, BHMT, DMGDH, HOMER1
